Gene lists read by software from the paper's tables and supplementary files (Rummagene). Names were converted to human gene symbols, whatever the organism studied; row order is not kept.

Genes (26): GALNT14, PABPC3, ODF1, MYL12B, SLC9A4, DPP9, KRAS, NUDT17, CFAP58, PGS1, FBN1, PDE1B, CFAP74, FRG1, MUC6, TAF1L, EGFR, HSPA6, DNAH11, LILRA5, BRD10, LAMC2, ARHGAP26, SIX2, SLC7A8, ABHD17A
Column: 41698_2024_651_MOESM1_ESM.pdf-1-Symbol

Genes (35): EIF3D, CEPT1, DNAH11, OMP, C17orf107, DNAAF2, SYNPR, LHX3, XPNPEP2, DPYD, RELN, OBSCN, GK2, KRTAP1-1, RRAS2, OPTN, KHDRBS2, ATP1A1, A2ML1, BRINP2, NOL4, SCN5A, MAGEB2, LYZL1, APBA1, TMEM131, ATP12A, OR4D1, ODF1, MAPKAPK2, TEX13A, CPXM1, CCR10, ARAF, FRG1
Column: 41698_2024_651_MOESM1_ESM.pdf-2-ZNF469

Genes (40): NEURL1, SLC7A8, ABCE1, RAB3IP, ZMAT2, FGD1, KRTAP13-1, FAM171A1, AHRR, KLHL17, WFS1, CUBN, EPHB1, WDR27, ADCY9, KCTD17, HAS2, KRAS, ZNF679, NPIPB15, CDX4, FAM13A, SRRM2, STARD9, CNKSR2, BRAF, GLIPR2, EMC9, ZNF865, TIMM50, SCAMP5, MAP1A, ZNF20, RBPJL, ZSCAN30, TROAP, SAXO1, TSPAN13, BRD4, BOD1L1
Column: 41698_2024_651_MOESM1_ESM.pdf-3-PNKD

Genes (41): TMOD4, SLC6A1, CDCP1, UNC80, DNER, LRRIQ3, STAC, FLG, PDE4DIP, CLASP2, CCDC39, LGR6, PDE11A, CNTNAP5, MINDY4B, NOS1AP, MDH1B, PRRX1, CACNA1E, PHGDH, LEFTY1, TRPM8, RTP3, COL16A1, SPOCD1, VSNL1, MOBP, SH3RF3, TTC27, PTAFR, ERICH3, SMYD1, STXBP5L, REG1B, MYRIP, FOXE3, USP4, OBSCN, COL6A5, PTGER3, USF3
Column: 41698_2024_651_MOESM1_ESM.pdf-4-KDM1A

Genes (42): ADCY1, ATP10B, SAMD9, UNC5D, POLK, LAMB4, HGF, PTPRN2, DROSHA, DNAJB14, GYPE, CNPY4, NRCAM, GABRA2, SELENOP, ZNF479, KEL, MTREX, MTTP, CD109, FAT2, PDHA2, KCNH2, NEUROD6, ADAM29, TNRC18, CNOT8, MUC3A, TXK, BCL6, H4C3, BLOC1S4, DST, PCDH10, INSYN2B, MGAM, PEX6, ELL2, NAA11, COL1A2, LRFN2, MUC4
Column: 41698_2024_651_MOESM1_ESM.pdf-5-VWA5B2

Genes (43): CSMD3, CD163, BIRC3, SYT12, SLC17A6, OR4C3, ODF1, A1CF, ADAMTSL1, ZFHX4, DCLRE1A, GPR26, CYP11B1, CHD7, CAPN5, WDFY4, ZNF658, KCNS2, FRMPD2, UBR5, ZNF37A, SNTG1, EIF3A, OR5AS1, OR8J1, OR56A3, TESK1, PCSK5, OR10Q1, APLNR, ACRBP, MUC2, ROBO4, CD4, GLYAT, TERF1, FCN2, BRINP1, PTPRD, CDC42BPG, TRPM3, VPS37C, TSC1
Column: 41698_2024_651_MOESM1_ESM.pdf-6-UNC5D

Genes (42): LINS1, NALF1, ZNF319, STARD9, KATNIP, GABRB3, SLITRK6, UQCRC2, TMEM132B, RAB5B, PROX2, NOXRED1, MEFV, ITGAM, FAHD1, HYDIN, OR4N4, SNRPN, CCDC60, PPM1H, XPO6, LOXL1, TBX3, GOLGA6L2, MDGA2, TJP1, TMC5, NOX5, TANGO6, SLC12A3, DCN, RNFT2, LYRM1, KRAS, LGR5, ACOT2, DIS3, PSPC1, RASA3, EFL1, DHX37, NPIPB15
Column: 41698_2024_651_MOESM1_ESM.pdf-7-A2M

Genes (42): EVPL, EHD2, ZNF583, ZNF8, DIDO1, CSTL1, TP53, PHF23, ZNRF4, PRKCG, STAT5B, PSG2, PLEKHM1, MAP2K3, ZNF43, ZNFX1, ETFB, CELF4, KCNQ2, RYR1, USP6, OTOP2, ZNF229, JPH2, PSMG2, RAI1, KRTAP9-1, ZNF578, IQCN, ALPK2, KRT13, SLCO4A1, CEP89, KRTAP4-9, OGFR, TMEM132E, TNFAIP1, ZNF628, KMT2B, COL20A1, AXIN2, SLA2
Column: 41698_2024_651_MOESM1_ESM.pdf-8-CA5A

Genes (36): CFAP47, PCDH11X, COL18A1, C20orf204, CDH24, AHNAK, TNN, EML5, ZMYND12, OR10H1, KRTAP13-1, KPNA6, LRRC42, RRAGB, LHX8, NCAM2, ENTHD1, CHD5, PLK3, AJAP1, BECN2, SAGE1, KRTAP25-1, RFPL2, SATL1, HELZ2, IGSF1, C1orf94, CHM, LRRC7, CPXCR1, GAB4, MXRA5, SBF1, ZNF107, TNNI3K
Column: 41698_2024_651_MOESM1_ESM.pdf-9-KCNQ2

Genes (39): SULT1C4, MUC1, LAMB2, OR2T1, ITPR1, HHIPL2, PEAR1, DOCK10, NRXN1, UNC80, CXCR2, SPTA1, SLC5A7, PIGC, TNN, CATSPERE, BCL9, CADPS, SUSD4, XIRP2, CERKL, ZPLD1, AXDND1, SLC3A1, CHD1L, OR2T3, CNTN4, AIM2, TAF1A, ARPC5, OR2L5, OR2M3, HFM1, SYN2, POTEE, GALNT13, REG3A, LRP1B, LCT
Column: 41698_2024_651_MOESM1_ESM.pdf-10-IFI44L

Genes (43): NUP205, MYO6, NDST4, ABCB4, C7, ELMO1, NEIL3, L3MBTL3, HMMR, ABCA13, EDIL3, NFXL1, TF, MOXD1, TENM3, ADAMTS12, DYNC1I1, SMARCA5, KRIT1, DEK, SH2B2, CDC5L, STEAP2, PPP1R9A, VNN2, ARHGAP26, ADIPOQ, GARIN3, LAMB1, FIG4, FABP6, UTRN, FRAS1, MINDY4, METTL2B, GCC1, RANBP3L, ITPR3, ZNF735, BLTP1, MGAT1, CDH6, CPA4
Column: 41698_2024_651_MOESM1_ESM.pdf-11-KALRN

Genes (42): KEL, ADAMTS14, RIMS2, OR52J3, ST8SIA1, DDX31, SLCO2B1, KLF4, NTRK2, PKHD1L1, TAS2R46, DEPDC7, CSMD3, SMPD1, ZNF862, CCAR2, CLEC7A, ZNF37A, SORCS3, AP2A2, LRRC4C, OTOG, DENND4C, OR4C3, SPATA31D1, IFNA2, MMP10, KRTAP5-10, TAF1L, OR51F2, APOA5, WDFY4, INSYN2A, ENPP2, ESAM, PRLHR, PCSK5, PXDNL, CD5, TMEM135, MRPL48, ATG2A
Column: 41698_2024_651_MOESM1_ESM.pdf-12-DGKI

Genes (40): FRY, NRXN3, TMEM132C, RNF17, OR9K2, HOXC11, RASSF9, TPTE2, CMC2, IST1, OR4M1, NTRK3, LRTM3, OAS3, OR4K15, CD19, LTK, OR4N2, CSNK1G1, TRAF7, SPPL3, SDSL, TBC1D2B, TMTC2, ACSBG1, PLCG2, NAA25, AACS, RYR3, TMTC3, KRT5, GALNT6, MAP1A, GTF3C1, TMCC3, NDN, TMEM121, ESRRB, AHNAK2, CMKLR1
Column: 41698_2024_651_MOESM1_ESM.pdf-13-KRAS

Genes (37): ST8SIA3, CACNA1G, USP43, ASXL3, USHBP1, PLAUR, ARHGEF18, EMC10, ZNF98, ZNF99, ITGA2B, FHOD3, ATP4A, ZNF761, POTEC, ACTL9, ZNF415, TMEM145, CD209, FOXS1, KRT12, MYH8, ZNF536, MUC16, USP29, CACNG6, TMEM239, PROKR2, TMIGD2, KCNJ12, SLC5A5, CDK5RAP1, CHD6, ICAM4, PEG3, MYH1, SEC23B
Column: 41698_2024_651_MOESM1_ESM.pdf-14-GSE1

Genes (39): UBR4, PABPC3, ILKAP, CTLA4, HNRNPR, PRSS22, GPRASP1, KLRG2, PDZD8, GFM2, MYH6, PNPLA3, EPHA8, PSMA7, DNAH3, MDN1, TMEM82, DDB2, RBM10, KIF4B, MYO18B, PRR23A, AFF2, MEGF6, FAM47C, FGF13, SPTBN1, ZNF852, UPK3A, TRMT44, TNFRSF4, NIPSNAP1, TTLL12, BRD3, SLC5A1, DNAH7, SLC12A2, MAGEB3, TNFAIP1
Column: 41698_2024_651_MOESM1_ESM.pdf-15-Unnamed_0

Genes (38): ENTPD7, ISCA2, OR52L1, TSC2, C2CD2L, PRKD3, EGFR, JAKMIP2, KCNJ1, KAT7, ACSM2A, TMEM131, PLEC, DHX36, GRHL3, FAT2, ST8SIA5, DEPDC1B, ATF4, CAGE1, FN1, RASGRF1, MEGF8, SLC7A8, TSHZ2, KDM8, SLC1A6, HNRNPAB, AKAP4, ZNF570, ANKRD17, MAP1A, NHLRC1, ATAD5, NFASC, NLGN1, ASXL1, DCTD
Column: 41698_2024_651_MOESM1_ESM.pdf-16-SLCO4C1

Genes (37): GRIN2A, TMEM132E, RUSC2, IGFALS, U2SURP, EGFR, OR4D6, MYF5, CACNA1A, DNAH11, UNK, TRIM8, UNC5C, CPXM2, SEC16A, OVOL1, KCNJ11, DMTF1, DLK1, DDX11, LRRC37B, ZNF510, CALU, GOLGA6L1, KLHL28, DIP2C, EXT1, OR10G9, KNDC1, CARMIL3, BRSK1, SLC43A3, JAKMIP2, AHNAK2, KRT7, OPTN, SPRYD3
Column: 41698_2024_651_MOESM1_ESM.pdf-17-PCDHGA1

Genes (33): DACH1, PPARGC1B, TRPM4, PIGO, SEC24B, EIF3J, MAP1A, STK36, FRMD4A, GOLGA6L1, KIF4B, PCDHA6, ADAM19, MFHAS1, NOP2, VPS13D, DISP3, KRT4, NAV3, ODF1, BRD9, DISP1, EGFR, USH2A, RGPD2, IRAK4, CACNA1E, ATAD2B, KRTAP5-5, MOGS, CEP120, HMCN2, SPANXN2
Column: 41698_2024_651_MOESM1_ESM.pdf-18-KRT4

Genes (36): TENT5D, ANKRD62, JCAD, NBPF1, LDLRAD3, KRT37, TMLHE, PAPPA2, PTPRD, PTPRZ1, LRP12, TDRD6, OR2B2, KCND3, TEX13A, SAP18, AAMP, SIN3A, KIF24, SOX15, NHLRC1, TRERF1, FLG, ALPI, PXDN, EGFR, DVL1, SLC6A17, DGKZ, BMI1, CHST12, PRRG3, RPL23, TMEM175, ARHGEF10, LRRTM4
Column: 41698_2024_651_MOESM1_ESM.pdf-19-BRD9

Genes (38): JARID2, OR4Q3, OR6B2, PDHX, ING5, MYLK, KRTAP16-1, ALPI, ZNF654, LRRC7, ZBTB20, APC, MMP17, KCND3, PCDHB15, BRCA2, MSX1, SLC34A2, AAMP, RASEF, EGFR, TMEM255A, SHROOM4, RTTN, SLC6A17, TRPC6, CD38, EHBP1, FMN1, FARP1, MGAM, BPNT2, MXD4, SLC18B1, KLF4, PTPRN2, PRKCI, ARHGEF10
Column: 41698_2024_651_MOESM1_ESM.pdf-20-OR6B2

Genes (40): SLC34A2, NEK9, RCC1, KRTAP16-1, MYCBP, GLUD1, ACVR2A, DBF4, C7orf33, SIK2, TRPC6, PRUNE2, PDHX, MMP17, ARHGDIG, FARP1, FMN1, MGAM, BMP1, EGFR, RTTN, PTAFR, MUC12, MRPS16, DYNC2H1, CHD9, GOLGA4, OR2B11, OTOGL, FZD8, BECN1, LPGAT1, ZNF556, HMCN2, PNLIPRP1, BPNT2, BRCA2, KLF4, HR, KRTAP1-1
Column: 41698_2024_651_MOESM1_ESM.pdf-21-INTS1

Genes (39): ACP2, RYR3, OR4C5, EGFR, MUC2, PCNX4, SPMIP5, RBM10, TCEAL2, CBL, FAM193B, ST8SIA2, ZNF609, TBC1D13, STOML3, SPG11, TMCO4, CEBPB, RPS6KA3, DCT, ARR3, CLK2, DCHS2, SUPT20HL2, ACTN2, SRPX2, FOXF1, TP53, EPB41L2, SUPT5H, GNAS, PKHD1, DNAH10, HOXA3, TERT, SREBF1, SLC4A2, WDR20, RIMS2
Column: 41698_2024_651_MOESM1_ESM.pdf-22-INPP4B

Genes (42): PDS5A, PHKB, SCN1A, ARRB1, MCM4, FRMPD1, USH1G, LRP2, TMSB4Y, PLAUR, FBXW7, SLC7A8, SPECC1L, MUC2, DNAI2, RWDD2A, COPB1, OR2A14, SLC25A3, HAVCR1, KRT5, PUS7L, DDX18, SH3GLB2, HEXD, PTPRG, SNX16, SLC9A4, ZNF543, ZC3H12C, LTBP2, CBLL1, GAS2, CSRNP1, PGS1, PARVB, PPP1R12A, LMF2, RALGAPA1, BRD9, DCHS2, EGFR
Column: 41698_2024_651_MOESM1_ESM.pdf-23-OR2L5

Genes (42): CLDN18, GPN2, ECRG4, ACOT13, EGFR, QSER1, BRINP3, PRICKLE1, ZNF862, EYS, DNAJC30, TTC13, FBXO7, PDE4DIP, PAN3, USP29, TMPRSS12, PTPRF, ARIH2, OR8U1, CTSB, ADAMTS12, ITPR3, SUCNR1, MUC12, KLHL29, CHD5, OTULIN, ZCCHC24, ZSWIM5, LCE3E, TMEM131, KRT73, TTC24, TMEM201, PLPPR4, RTN4, CXCR4, ADRA2A, CALCR, FBH1, LCE2D
Column: 41698_2024_651_MOESM1_ESM.pdf-24-AKT2

Genes (39): NRCAM, GGT1, KIF4B, TRIM60, CHD6, CLEC4G, RBM10, RAB6B, ARFGAP2, MRTFB, ALMS1, EPHA8, CCP110, CCDC24, TMEM132C, MAP9, SNAPC4, CNOT1, NDUFB11, TMEM177, GGTLC1, ASPHD2, ZNF623, PTPN13, CARMIL2, KCNH5, PIGO, PPP2R5E, CD1A, EGFR, MTFP1, OR4C5, EEF1A2, DMKN, RGS6, ST3GAL2, GPSM2, ERCC6L2, NXNL1
Column: 41698_2024_651_MOESM1_ESM.pdf-25-CCNB1IP1

Genes (42): PLEC, FAM120A, NAALADL1, DDX60, SBF1, AGAP1, TMPRSS13, VSIG10L2, IRF2BP2, PXK, ZDHHC8, MUC6, SLCO1A2, LAMC3, AFDN, ACAN, FAM193A, PIGM, GIPC3, ZNF493, PARP4, RALGAPA2, ZNF418, PRR5L, PTCH1, HSCB, RAI14, CPSF1, LGR5, MELK, IRGQ, PLOD2, SH3KBP1, RLIM, EIF4G2, ZNF729, C1GALT1, TNRC6C, TENM1, PAK4, HSFX4, SMO
Column: 41698_2024_651_MOESM1_ESM.pdf-26-FLRT2

Genes (35): EPHA8, TRIM60, FLRT2, RAB6B, IFT56, SLC12A8, GPSM2, TAF1L, AP3B1, PRSS56, SLC26A3, CYP4V2, KCNH5, ZNF783, OR2B11, MBL2, ALMS1, CCDC24, ZIC4, LEFTY1, SNAPC4, NRCAM, HPSE2, TMEM177, PFKP, FBRSL1, TOR4A, NPRL3, ADAMTS20, ERCC6L2, BNC2, MAP9, EGFR, SPMIP6, ARFGAP2
Column: 41698_2024_651_MOESM1_ESM.pdf-27-UPF2

Genes (20): NPRL3, OSBPL2, VSIG10L2, ZNF721, FBXL16, SYT4, FRMD7, MYCBPAP, MELK, RLIM, LGR5, APCDD1, SLITRK2, HSCB, SEMG1, ZNF835, FAM120A, TENM1, IRGQ, MAPK4
Column: 41698_2024_651_MOESM1_ESM.pdf-28-ACAN

Genes (36): FDCSP, RASAL1, HS6ST2, GDF15, ADM2, MUC21, CRYM, EPHA10, TMT1B, TMEM59L, ARHGAP40, CDH3, KCNK5, CD1A, PROM2, XDH, CXCL13, CEACAM5, COMP, HABP2, CA10, IL2RA, NELL1, LARGE2, ABCA4, SPINK1, RTN4RL2, CR2, MNX1, GFRA3, ETV4, NECTIN4, CRLF1, ABCC3, GLB1L3, UNC5CL
Column: 41698_2024_651_MOESM1_ESM.pdf-60-Unnamed_0

Genes (41): FUT2, AOC1, MMP11, B3GNT3, CCL22, CST1, C2CD4A, EPN3, BLK, EEF1A2, CD207, PLEKHN1, CILP2, HOXD1, AQP3, MYBPC2, SUSD4, PYCR1, GCNT3, SALL4, MESP1, RAP1GAP, CACNB1, ANKRD22, MANEAL, MMP7, SPP1, MUC3A, ANKRD34B, ARHGEF19, CDKN2A, DPP4, SLC6A3, GLS2, TOX3, BICDL1, STEAP3, KLHDC8A, CTSE, GJB2, TMPRSS4
Column: 41698_2024_651_MOESM1_ESM.pdf-61-ST6GALNAC1

Genes (41): PAX5, CPNE7, COL9A2, STRA6, CIT, KCNK1, CD27, TMEM278, GPT2, IGSF9, SEZ6L2, FEZF1, TMEM63C, KRT15, LRAT, RHBDL2, PERM1, VPREB3, KCNMB4, CBLC, CRABP2, MS4A1, SBK1, TUBB3, MESP2, CAPN8, GLP2R, FCGBP, ASPHD1, SMPDL3B, FUT3, CLIC6, SYT16, MROH6, SPTBN2, STMN2, ATP10B, KIF1A, RBBP8NL, BAAT, FCRLA
Column: 41698_2024_651_MOESM1_ESM.pdf-62-GGT5

Genes (40): IL13RA2, COL17A1, TENT5B, CPA6, C4B, CLEC5A, PABPC1L, MYH2, SPDEF, SYT12, IQANK1, SGPP2, TMEM132E, SLC7A10, CD19, MFSD6L, C6orf141, BTNL8, OSM, CD79A, CYP27C1, CLDN6, LAD1, GJB1, GJB6, MMP13, CCL19, B3GNT6, P2RY6, HLA-DQB2, LEMD1, THBS4, RHPN1, OTX1, KISS1R, CDCA7, SCTR, SACK1A, GYG2, DERL3
Column: 41698_2024_651_MOESM1_ESM.pdf-63-HKDC1

Genes (38): SRCIN1, GPR37, FNDC10, CLDN1, LY6D, RGS1, DPP10, AZU1, CELF5, KIF12, FADS6, EN2, TNFRSF17, ALOX15B, PODXL2, IRF4, PRX, HLA-DOB, FAM107A, KRT80, RHBDL1, CTHRC1, OVOL1, PLA2G2C, PPP1R1B, IL37, STK32A, MUC1, PIGR, XAGE1B, DUX4, CP, MALL, ELANE, VSIG1, ADAM8, BCL2L15, SIX4
Column: 41698_2024_651_MOESM1_ESM.pdf-64-TNFRSF13B

Genes (40): IL22RA2, SYT7, TMEM184A, ARSL, PON1, CHRDL2, GSG1L, KIF26B, LGSN, S100B, SLC26A9, IGSF9B, CYP24A1, SPIB, CSPG5, TEDC2, MMP12, FCRL5, NPTX1, CD1E, NCCRP1, DMRTA2, CLDN2, ELAPOR1, FGF11, TBXT, CHI3L1, CYP27B1, MYBPH, MME, TMEM229A, ATP6V0A4, SLC28A3, EFHC2, PLA2G2D, SLC2A5, AKR1C8, MTNR1A, SLC15A1, WNT10A
Column: 41698_2024_651_MOESM1_ESM.pdf-65-DNAJC22

Genes (39): CA4, ALKAL1, LIPM, MAP7D2, RBP2, ADRB3, JCHAIN, TESC, GALE, ACHE, ADORA1, BHLHA15, SLC35F3, ENTPD8, CNGB1, GREB1, ADGRF1, LRRC2, ACTC1, EFNA2, ALPK2, NPY1R, SLC30A2, FOXJ1, CDH15, SLC22A31, LPO, GRM8, PON3, ELFN2, CAMK2B, CD5L, SFN, CYP2J2, PCSK1N, SULT1C2, GRIN1, ARHGEF4, INMT
Column: 41698_2024_651_MOESM1_ESM.pdf-66-KRT16P3

Genes (39): COL1A1, PROC, SOX11, IGLL5, WNT3A, CCL15, PAH, SAPCD2, UPK3B, MB, S100A3, PLPP2, KRT16, RGS9BP, SPINK5, MZB1, PMCH, CHRNA6, IVL, EGF, RET, SPOCK3, PCSK2, SYN2, PSAT1, CLDN5, CCDC185, COL22A1, PNMT, ZBED2, PITX1, BNIP5, SLC52A1, DPEP1, RNASE2, IYD, KRT14, LCN12, UPK1B
Column: 41698_2024_651_MOESM1_ESM.pdf-67-KRT18P8

Genes (37): LRRC31, LYZ, CDO1, MAGED4B, NETO1, RHCE, SORCS2, PNOC, FOXA3, DNAJB13, IL12B, KCNQ3, CGB7, BARX1, SGCG, GPIHBP1, GPR84, LTB, CEACAM8, RBMXL2, PITX2, HTR3C, CCNO, TNFRSF13C, PHLDA2, CXCL14, MMP9, CLEC3B, KCNQ2, GDNF, MMP1, STK32B, ISLR2, SSTR3, MYOC, KCNJ12, CD177
Column: 41698_2024_651_MOESM1_ESM.pdf-68-TRIM54

Genes (38): RAMP3, ADGRG4, PLAC9, AMY1C, TERT, AQP2, FCN3, DPYS, ABCA12, HS6ST3, BARX2, COL11A1, ANTXRL, HRH4, TM4SF4, DLX3, NPW, CYP19A1, LCT, TMEM213, FAM135B, PTCHD1, PLD5, CMA1, APOA1, AREG, SLC1A7, OLIG1, TFAP2A, C12orf42, CNFN, ZSCAN4, CPNE4, CLDN3, SPINK2, AMPD1, LRRC52, HOXD4
Column: 41698_2024_651_MOESM1_ESM.pdf-69-TLR10

Genes (38): PLA2G10, ITLN2, ONECUT2, C16orf89, UGT2B15, FCAMR, CCK, SRMS, DLK1, APOA5, C1orf53, LYPD2, BEX1, DHDH, HTR3A, CD164L2, CES3, SLC25A48, MIOX, MYADML2, TNFRSF9, ADAMDEC1, HECW1, CTNND2, CACNA1I, FAM3B, AIM2, DNAH11, SMIM43, OPRK1, CTSG, IDO1, SLC30A3, CKMT1B, SYNPO2L, SLCO1B3, ONECUT1, PTPRH
Column: 41698_2024_651_MOESM1_ESM.pdf-70-HBZ

Genes (37): GOLT1A, HOXC10, TUBB8, NAPSA, FBXO2, ADAMTS18, HCAR1, GABBR2, ANKRD18B, PROM1, TRIM46, TTR, ABCG4, FBP2, CASR, RS1, SLC6A18, ABCC11, CCL17, NT5C1A, SLCO4A1, HOXC13, ITGA11, MOGAT2, CREG2, SIX1, IGFBPL1, APOH, WFDC2, SLC5A1, COL10A1, HS3ST6, C1QL2, ALDH3A1, NPC2, PI15, B3GAT1
Column: 41698_2024_651_MOESM1_ESM.pdf-71-COLEC10

Genes (32): METTL21C, RPRML, ECEL1, PI16, ANKS4B, SLC24A2, PGLYRP4, CLEC4M, BTNL3, FGL1, TFAP2B, IGFL2, CNR2, SLC17A8, SERPIND1, NTS, NIBAN3, OXGR1, KRT5, KCNJ3, CHRM1, TRPM5, KRTAP5-1, GAD1, RHOV, AREG, TP63, FGFBP2, GOLGA6L10, PLA2G2F, PLEKHG7, SOSTDC1
Column: 41698_2024_651_MOESM1_ESM.pdf-72-IGLVI-70

Genes (36): CCDC54, RBFOX1, HCN1, HBA2, HS3ST4, UNC13C, CLEC17A, GCOM1, BMP8A, TMEM132D, CELA2B, FOXH1, MYEOV, ABCC12, CRHR2, COL2A1, GUCA2B, INSM1, OLIG2, PLAAT1, DUSP9, DRGX, GPR15, PRSS3, PGC, SH3GL3, B4GALNT4, SLN, GSTA1, SORCS1, SLC6A7, KASH5, SLCO1A2, C16orf96, LMX1B, TLX2
Column: 41698_2024_651_MOESM1_ESM.pdf-73-MYBPHL

Genes (31): DGKK, DCST1, LHX9, ANKRD1, PCP4, HOXC11, CCR8, CKMT1A, WNT6, COXFA4L3, ADAMTS16, SPATA32, SOST, KIRREL2, SALL1, OGDHL, CHIA, FAM25C, GUCA2A, MUC22, IL11, SCG5, DMRT3, FAT3, OR6K3, HHLA2, NMU, PLA2G4D, DCC, CACNA1B, IL1RAPL2
Column: 41698_2024_651_MOESM1_ESM.pdf-74-SPHKAP

Genes (23): XAGE1B, POTEG, NPHS1, MFAP5, RGR, NKAIN4, MOGAT1, BRDT, ZAR1, ARX, VGF, PLAC1, CCN4, XAGE3, OXT, LHX2, TNFSF11, BFSP2, KCNA7, IL40, HNF4G, SCGB3A2, C5orf46
Column: 41698_2024_651_MOESM1_ESM.pdf-75-SMIM17

Genes (28): SPRR2D, EGR4, SYCE3, POU4F1, OPRD1, BTBD17, SLC10A2, AMER2, ENO1, DSC3, XAGE1B, TMSB15A, XAGE1A, BPIFA2, MMP3, USH2A, OMP, SACK1B, ZNF888, ERN2, EMX1, PRTN3, NHLH2, LY6H, GALR3, PAX1, KCNJ6, FGB
Column: 41698_2024_651_MOESM1_ESM.pdf-76-LINC00520

Genes (29): GDF2, MRLN, KRT85, CLEC2L, FABP7, AVPR1B, LGI1, ANKRD30BL, DUXA, DLL3, SPMIP11, LIM2, FSTL5, AGXT, C11orf86, FCRL4, CPSF4L, CCKBR, CHRNB3, ALOXE3, GABRB1, IL17REL, ACTBL2, IFNA21, FUT9, FABP2, IFNA1, SLC6A5, DMBX1
Column: 41698_2024_651_MOESM1_ESM.pdf-77-ATP13A4-AS1

Paper: PMC11266694
